Paper: PMC10627825
Gene lists read by software from the paper's tables and supplementary files (Rummagene). Names were converted to human gene symbols, whatever the organism studied; row order is not kept.

Column: 41564_2023_1503_MOESM3_ESM.xlsx-SupplTable1-Ab_specificity
Caption: graph. Fixed effect test results and Dunnett’s multiple comparisons are included in Supplementary Table **2a**  Supplementary Table 1. List of antibodies by flow panel. Supplementary Table 2. Mixed model statistics of BAL and PBMC composition and responses during IV BCG vaccination and Mtb challenge
Genes (24): TNF, ITGAE, CCR4, CD69, CCR6, IL7R, CXCR5, IL2, IL3RA, ICOS, LAMP1, CD40LG, PTPRC, CXCR3, CD8A, TIGIT, CD14, CD28, CCR7, CCR5, KLRC1, IL17A, CD4, CD163
